Gene lists read by software from the paper's tables and supplementary files (Rummagene). Names were converted to human gene symbols, whatever the organism studied; row order is not kept.

Genes (1588): A2ML1, AARD, ABAT, ABCA12, ABCA13, ABCC11, ABCC12, ABCC2, ABCC3, ABCC8, ACAN, ACMSD, ACOT6, ACOX2, ACP7, ACR, ACSF2, ACSL6, ACSM1, ACTG2, ACTL8, ACTR3B, ADAM18, ADAM2, ADAM7, ADAMTS15, ADCY8, ADCYAP1, ADD2, ADGRD2, ADGRG2, ADGRV1, ADH1C, AFF3, AFP, AGL, AGR2, AGR3, AGXT, AHSG, AIPL1, AKAP19, AKR1D1, AKR7A3, ALCAM, ALDH3A1, ALDH3B2, ALK, ALKAL1, ALKAL2, ALOX15B, ALPL, ALPP, ALX1, ALX3, ALX4, AMBP, AMN, AMTN, ANGPT1, ANGPTL7, ANKFN1, ANKLE1, ANKRD1, ANKRD30A, ANKRD30B, ANKRD35, ANKRD45, ANKRD7, ANKS4B, ANTXRL, ANXA8, ANXA8L1, ANXA9, APBA1, APCDD1L, APOA2, APOA5, APOBEC4, APOD, APOF, APOH, AQP4, AQP6, AR, ARFGEF3, ARHGAP40, ARHGEF38, ARL9, ARPP21, ARSF, ART1, ART3, ASB12, ASB15, ASCL1, ASCL4, ASIC5, ASPG, ATOH7, ATP10B, ATP12A, ATP13A4, ATP1A4, ATP2B2, ATP4A, ATP4B, ATP6V1C2, ATP7B, ATP8A2, AWAT1, B3GNT5, B3GNT6, B4GALNT2, BAIAP2L2, BAIAP3, BARHL2, BARX1, BARX2, BBOX1, BCAN, BCAS1, BCL11A, BCL2A1, BCL2L10, BCL2L14, BEND4, BEST3, BMAL2, BMERB1, BMP2, BMP4, BMP5, BMP6, BMPR1B, BNC1, BOC, BPI, BPIFA2, BPIFB1, BPIFB2, BPIFB3, BPIFB6, BRDT, BRINP3, BSND, BTBD17, BTNL8, C10orf90, C11orf86, C11orf91, C1QL2, C1QL4, C1orf94, C22orf23, C2CD4A, C2CD4B, C2CD4D, C4B, C4BPA, C4orf51, C5orf46, C6orf15, C7orf33, C8B, C9orf152, CA1, CA10, CA12, CA13, CA3, CA6, CACNA1H, CACNA2D2, CACNG1, CACNG4, CACNG6, CADM3, CAGE1, CALB2, CALCA, CALCB, CALY, CAMK2B, CAMKV, CAPN13, CAPN6, CAPN8, CAPN9, CAPNS2, CAPSL, CAPZA3, CARD18, CARTPT, CATSPERB, CBLN1, CBLN2, CCDC160, CCDC170, CCDC185, CCDC60, CCDC83, CCDC87, CCKBR, CCL20, CCL24, CCNA1, CCNE1, CCNI2, CCNO, CD164L2, CD177, CD1A, CD207, CD5L, CDC20B, CDH10, CDH12, CDH19, CDH4, CDH7, CDK18, CDK6, CDKN2A, CDSN, CDX2, CDYL2, CEACAM16, CEACAM5, CEACAM6, CEACAM7, CELF3, CELF4, CERS3, CFAP107, CFAP45, CFAP46, CFAP57, CFAP61, CFAP77, CFAP90, CFAP99, CHAD, CHAT, CHGA, CHGB, CHI3L1, CHI3L2, CHIA, CHODL, CHRD, CHRDL2, CHRM3, CHRNA2, CHRNA4, CHRNA7, CHRND, CHST2, CHST3, CHST4, CHST6, CHST9, CIB3, CIMIP1, CIMIP2C, CLCA2, CLCA4, CLCN4, CLDN10, CLDN16, CLDN25, CLDN6, CLEC2L, CLEC3A, CLEC4F, CLEC4G, CLGN, CLIP4, CLSTN2, CLVS2, CMBL, CMTM5, CMTM7, CNGA3, CNKSR2, CNMD, CNTN5, CNTNAP2, CNTNAP3, CNTNAP3B, CNTNAP4, COCH, COL10A1, COL11A2, COL19A1, COL22A1, COL26A1, COL27A1, COL28A1, COL2A1, COL9A1, COL9A3, COLGALT2, CORO6, CPA2, CPA4, CPA6, CPB1, CPB2, CPLX2, CR2, CRABP1, CRAT, CREB3L1, CREB3L4, CRHR1, CRISP3, CRISPLD1, CRLF1, CROCC2, CRTAC1, CRYAB, CRYM, CSF2, CSN2, CSN3, CSPG4, CST4, CST5, CST9, CST9L, CT83, CTCFL, CTSE, CTSV, CTXN3, CUX2, CWH43, CXCL1, CXCL3, CXCL5, CYP21A2, CYP24A1, CYP27C1, CYP2C18, CYP2F1, CYP39A1, CYP4A11, CYP4A22, CYP4B1, CYP4F8, CYP4X1, CYP4Z1, CYYR1, DACH1, DACH2, DACT2, DAZL, DCAF12L1, DCD, DCHS2, DCT, DCX, DDC, DDN, DDX25, DEFB1, DEFB124, DEFB132, DEGS2, DEUP1, DGAT2, DGAT2L6, DHRS2, DIO2, DIPK1C, DISP3, DLGAP1, DLK1, DLL3, DLX1, DLX5, DLX6, DMD, DMKN, DMRT1, DMRTA2, DMRTC2, DNAAF3, DNAAF6, DNAH17, DNAH5, DNAI1, DNAJC12, DNAJC22, DNALI1, DNER, DOCK3, DOK5, DPP6, DQX1, DRD2, DRD5, DRGX, DSC2, DSC3, DSG1, DSG3, DUOXA1, DUSP4, DUSP9, DYNAP, DYNC1I1, DYNLRB2, ECEL1, ECM1, ECRG4, EDAR, EDARADD, EDDM3B, EDN3, EEF1A2, EFCC1, EFNA5, EIF4E1B, ELAVL3, ELF5, ELOA2, ELOVL4, EMILIN3, EMX1, EN1, ENPP1, ENPP6, EPHA7, EPHA8, EPHB1, EPHB3, EPHX3, EPN3, EPO, EPPIN, EPPIN-WFDC6, EPS8L3, ERBB2, ERBB4, ESR1, ESX1, ESYT3, ETNK2, ETV3L, EXTL1, F7, F9, FABP1, FABP12, FABP5, FADS6, FAIM2, FAM107A, FAM131B, FAM131C, FAM163B, FAM171A1, FAM221B, FAM25A, FAM3D, FAM78B, FAM81B, FAM9A, FASN, FAT2, FBN3, FBP1, FBXL13, FBXO17, FBXW10, FCAMR, FCER2, FCGBP, FCN2, FCRL1, FDCSP, FERMT1, FETUB, FEZF2, FFAR2, FGA, FGB, FGF12, FGF16, FGF17, FGF2, FGF21, FGF9, FGFBP1, FGFBP2, FGFR4, FGG, FGL1, FIBCD1, FIGN, FIMP1, FLRT3, FMO2, FMO5, FNDC7, FOLR1, FOSL1, FOXA1, FOXC1, FOXC2, FOXD1, FOXD3, FOXE1, FOXG1, FOXI3, FOXL1, FOXL2NB, FOXQ1, FRMD3, FSCN1, FSD1, FSIP1, FSIP2, FTCD, FTHL17, FTMT, FYB2, FZD7, FZD9, GABBR2, GABRA2, GABRA4, GABRA5, GABRB1, GABRG3, GABRP, GAL, GAL3ST2, GAL3ST3, GALNT13, GALNT6, GALNT7, GALNTL6, GAS2, GASK1A, GAST, GATA2, GATA3, GATA4, GCM1, GDA, GDF15, GDF5, GDF7, GFAP, GFRA1, GFRA2, GFRA3, GGT1, GHRH, GHRHR, GJB1, GJB3, GJB4, GJB5, GJB6, GJD2, GJD4, GLP1R, GLRA2, GLRA3, GLYATL1, GLYATL3, GNA14, GNAT3, GNG13, GNG4, GNMT, GP2, GPM6B, GPR12, GPR156, GPR15LG, GPR160, GPR161, GPR55, GPR6, GPR63, GPRC5C, GPRIN2, GRB7, GRIN1, GRIN2A, GRIN2B, GRM6, GSDMB, GSTA1, GSTA3, GSTM1, GSTM3, GUCY1A2, GUCY2D, GYS2, H1-1, H1-3, H2AC12, H4C8, HABP2, HACD1, HAO1, HAPLN1, HAPLN3, HAVCR1, HBQ1, HCAR1, HEPACAM2, HFM1, HGD, HID1, HIF3A, HLA-DOB, HMGA2, HMGCS2, HMSD, HMX1, HNF1A, HORMAD1, HOXB1, HOXB2, HOXB3, HOXB5, HOXB6, HOXD13, HPGD, HPX, HR, HRCT1, HRK, HS3ST4, HS6ST3, HSD3B1, HSPB3, HTN1, HTR2A, HTR3B, HTR6, ICAM5, ID4, IDO1, IFNE, IGDCC3, IGF2BP2, IGF2BP3, IGFALS, IGSF1, IGSF22, IGSF23, IL12RB2, IL1R2, IL1RAPL2, IL20, IL20RB, IL22RA1, IL22RA2, IL27RA, IL34, IL36G, IL36R, IL36RN, INA, INPP4B, INPP5J, INSL4, INSL6, IQCJ, IRX1, ISX, ITGB6, ITGB8, ITLN2, ITPRID1, IYD, IZUMO1R, IZUMO2, KANK4, KBTBD12, KCNA4, KCNB1, KCNB2, KCNC2, KCNE5, KCNG1, KCNH1, KCNH5, KCNH6, KCNH8, KCNIP1, KCNIP3, KCNJ11, KCNJ16, KCNJ3, KCNJ4, KCNK10, KCNK15, KCNK5, KCNK7, KCNK9, KCNMA1, KCNMB1, KCNN4, KCNQ4, KCNQ5, KCNS1, KCNU1, KCNV1, KCTD14, KCTD4, KDM4E, KHDC1L, KHDRBS3, KIAA0825, KIAA1755, KIRREL2, KIRREL3, KISS1R, KIT, KLF14, KLF5, KLHDC7A, KLHDC7B, KLHL1, KLHL30, KLHL34, KLK1, KLK10, KLK14, KLK2, KLK3, KLK4, KLK5, KLK6, KLK7, KLK8, KMO, KNDC1, KRT13, KRT14, KRT15, KRT16, KRT17, KRT18, KRT20, KRT222, KRT23, KRT24, KRT33B, KRT34, KRT37, KRT38, KRT4, KRT5, KRT6A, KRT6B, KRT6C, KRT74, KRT77, KRT78, KRT79, KRT81, KRT83, KRT84, KRT9, KRTAP1-1, KRTAP17-1, KRTAP2-3, KRTDAP, L3MBTL4, LACRT, LALBA, LAMB3, LAMC2, LAMP3, LANCL3, LBX1, LCE1C, LCE3A, LCE3D, LCN2, LCN8, LCTL, LDHB, LDHD, LDLRAD1, LEFTY2, LEMD1, LFNG, LGALS7B, LGALS9B, LGI1, LGR5, LGR6, LHFPL7, LHX1, LHX5, LIF, LIN28A, LIN28B, LIN7A, LINGO2, LIPF, LIPG, LIPK, LIX1, LMO1, LMO4, LOXL4, LRFN2, LRRC14B, LRRC26, LRRC31, LRRC3B, LRRC3C, LRRC46, LRRN4, LRRTM4, LY6D, LY6K, LYPD2, LYPD4, LYPD5, LYZL1, MAB21L4, MAEL, MAGEA1, MAGEA10, MAGEA11, MAGEA4, MAGEA9B, MAGEB1, MAGEB4, MAGEC1, MALRD1, MAML2, MAMLD1, MAP2, MAP3K19, MAP3K21, MAPK4, MARCHF10, MARCHF11, MARCO, MASP1, MAT1A, MATN4, MCCD1, MCIDAS, MDFI, MED1, MED24, MEGF11, MEIG1, MEIOB, MELTF, MFGE8, MGAM2, MGAT3, MIA, MIEN1, MISP, MKRN3, MLC1, MLPH, MMP10, MMP12, MMP20, MMP7, MOB3B, MOG, MOGAT1, MORC1, MORN3, MPPED2, MPV17L, MPZ, MRAS, MRGPRD, MRGPRE, MRGPRX3, MS4A14, MS4A8, MSLN, MSMB, MSX2, MT1H, MT1M, MTNR1B, MUC16, MUC21, MUC5AC, MUC6, MUC7, MUCL1, MYBPC1, MYBPC2, MYEOV, MYLK4, MYO3A, MYO3B, MYOZ1, MYPN, MYRFL, MYT1, NANOGNB, NAT1, NAT2, NCAM2, NCAN, NCBP2L, NCMAP, NCR2, NDRG2, NDST4, NEK10, NEK5, NES, NEU4, NEUROD2, NFIX, NHERF1, NIPAL4, NKX1-2, NKX2-1, NKX2-2, NKX2-5, NLRP10, NLRP7, NLRP8, NMUR1, NOL4, NOS1, NOTO, NOTUM, NOVA1, NPC1L1, NPFFR1, NPHS1, NPM2, NPPB, NPPC, NPSR1, NPY, NPY4R, NPY5R, NQO1, NR1I2, NR2E1, NR2F1, NR5A1, NRG2, NRK, NRTN, NSG1, NSG2, NT5DC4, NTF4, NTRK2, NTRK3, NTSR1, NTSR2, NUDT11, NUTM1, NWD1, NXNL2, NXPH1, NYAP1, OCA2, ODAM, OGDHL, OGFRL1, OLAH, OLFM3, OLFM4, OLIG2, ONECUT1, OOEP, OPRK1, OPRPN, OR10Q1, OR1F1, OR52N2, OR5AU1, OR7A5, OR7C1, ORMDL3, OSR1, OSTN, OTOG, OTOP1, OTOP3, OTOR, OTOS, OTX1, OTX2, OVCH2, OXGR1, P3H2, PADI3, PAK3, PAK5, PAX2, PAX5, PAX6, PAX7, PAX9, PCARE, PCDH10, PCDH15, PCDH8, PCOLCE2, PCP4, PCSK1N, PCSK2, PDCL2, PDE1C, PDE9A, PDIA2, PDX1, PDYN, PF4, PFKFB1, PGAP3, PGBD5, PGBDF, PGC, PGK2, PGLYRP2, PGLYRP3, PGLYRP4, PGPEP1L, PGR, PHF21B, PHF24, PHGDH, PHGR1, PHOX2A, PHOX2B, PHYHIPL, PI15, PI3, PIP, PKP1, PLA2G10, PLA2G3, PLA2G4A, PLA2G4F, PLAAT2, PLCG2, PLCZ1, PLD5, PLEKHB1, PLEKHD1, PLEKHG7, PLET1, PLSCR2, PM20D2, PMP2, PNLIPRP3, PNMA3, PNMA5, PNMA6A, PNMA6E, PNMT, PNPLA5, POF1B, POLR2F, POM121L2, POMC, POPDC3, POTEC, POTEI, POTEJ, POU2AF3, POU3F2, POU3F3, POU3F4, POU4F1, POU5F1, PPARGC1A, PPBP, PPDPFL, PPP1R14C, PPP1R14D, PPP1R17, PPP1R1B, PPP1R3C, PPP4R4, PRB1, PRB2, PRB4, PRDM13, PRELP, PRG2, PRKX, PRLH, PRODH, PROK2, PROKR1, PROKR2, PROM1, PROX1, PRR15, PRR15L, PRR18, PRR27, PRR4, PRRG3, PRSS12, PRSS21, PRSS3, PRSS33, PRSS51, PRSS55, PRSS56, PRTFDC1, PSAPL1, PSAT1, PSCA, PSMA8, PSMD3, PSORS1C2, PTCHD1, PTCHD3, PTGFR, PTGS2, PTPRN2, PTPRZ1, PTX3, PVALB, PWWP3B, PYY, QPCT, QRFPR, RAB26, RAB27B, RAB3B, RAB6C, RAB7B, RAD21L1, RAET1L, RANBP3L, RAPSN, RARA, RARRES1, RASD2, RASGEF1C, RASL10B, RAX, RBP7, RBPJL, RD3, RDH10, RDH16, REEP1, REEP6, REG1A, REM1, REN, RERGL, RET, RFX4, RGMA, RGN, RGR, RGS2, RGS20, RGS6, RGS9, RHAG, RHBDL3, RHBG, RHCG, RHEX, RIC3, RIIAD1, RIMS1, RIMS4, RIPPLY2, RLBP1, RND1, RNF150, RNF182, RNF186, RNF222, RNF43, ROBO2, ROPN1, ROPN1B, ROPN1L, ROS1, RPE65, RPRML, RSPO4, RTBDN, RTL1, RTP3, RUFY4, RUNX3, RYR1, RYR3, S100A1, S100A2, S100B, SAA1, SAA2, SAA2-SAA4, SAA4, SACK1C, SAG, SAMD11, SAMD5, SBK2, SBSN, SCARA5, SCD, SCEL, SCGB1D2, SCGB2A1, SCGB2A2, SCGB3A2, SCGN, SCHIP1, SCN5A, SCRG1, SCRT2, SCUBE2, SDR16C5, SEC14L4, SEPTIN12, SERHL2, SERPINA11, SERPINA6, SERPINB10, SERPINB11, SERPINB12, SERPINB13, SERPINB2, SERPINB3, SERPINB4, SERPINB5, SERPINB7, SERTM1, SFRP1, SFRP5, SFT2D2, SFTPA2, SGCZ, SH2D5, SH3GL3, SHC4, SHCBP1L, SHISA3, SHISA6, SHROOM1, SIDT1, SIGLEC15, SIM1, SIX3, SLAIN1, SLC13A5, SLC15A1, SLC15A5, SLC16A11, SLC16A6, SLC17A6, SLC18A3, SLC1A6, SLC22A16, SLC22A24, SLC25A18, SLC25A27, SLC25A48, SLC26A3, SLC26A9, SLC27A2, SLC27A6, SLC28A1, SLC2A10, SLC30A10, SLC30A8, SLC34A2, SLC35D3, SLC35F3, SLC38A4, SLC39A12, SLC39A2, SLC40A1, SLC44A4, SLC49A3, SLC4A8, SLC5A7, SLC60A1, SLC6A14, SLC6A15, SLC6A2, SLC6A4, SLC7A10, SLC7A13, SLC7A2, SLC7A8, SLC9A2, SLC9C2, SLCO1A2, SLCO1B3, SLCO5A1, SLITRK2, SLITRK3, SLITRK6, SMIM14, SMIM31, SMOC1, SMPD3, SMPX, SMR3A, SMR3B, SMTNL2, SMYD1, SNAP91, SNORC, SNPH, SNTN, SNX22, SOSTDC1, SOWAHA, SOX14, SOX21, SOX6, SOX8, SP7, SP9, SPAAR, SPACA4, SPACDR, SPANXB1, SPATA20, SPATA31A1, SPDEF, SPEF1, SPEG, SPHKAP, SPIB, SPINK4, SPINK5, SPINK6, SPINK8, SPMIP2, SPMIP5, SPMIP8, SPRR1B, SPRR2A, SPRR2D, SPRR2E, SPRR2F, SPRR2G, SPTSSB, SRARP, SRCIN1, SRMS, SRSF12, SSTR2, SSTR5, ST3GAL6, ST6GALNAC1, ST8SIA1, ST8SIA3, STAC, STAC2, STAR, STARD10, STARD3, STATH, STEAP1B, STK32B, STK33, STMND1, STOX2, STPG4, SULT1A2, SULT1C3, SUN3, SUSD2, SV2B, SVOP, SVOPL, SYCP1, SYN2, SYNM, SYNPO2L, SYT1, SYT13, SYT17, SYT5, SYT8, SYT9, SYTL2, SYTL5, TACR1, TACR3, TAF4B, TAFA3, TAFA4, TAGLN3, TAS1R1, TAT, TBATA, TBC1D9, TBR1, TBX10, TBX19, TBX4, TBXT, TCAP, TCEAL2, TCEAL5, TCERG1L, TCF7L1, TCL1B, TCP11, TEKT1, TERB2, TERT, TEX15, TEX19, TEX55, TF, TFAP2B, TFAP2D, TFCP2L1, TFDP3, TFF1, TFF3, TGFA, TGM1, TGM3, TGM4, TGM5, THPO, THSD4, TKTL1, TLX1, TLX3, TM4SF4, TMC5, TMCC2, TMEFF1, TMEFF2, TMEM100, TMEM132E, TMEM139, TMEM150C, TMEM151B, TMEM158, TMEM171, TMEM200C, TMEM210, TMEM213, TMEM35A, TMEM45B, TMEM63C, TMEM71, TMEM72, TMEM74, TMEM82, TMEM86A, TMIE, TMIGD1, TMPRSS11D, TMPRSS12, TMPRSS5, TMPRSS6, TMSB15A, TNF, TNFRSF13C, TNNI2, TOB1, TOX3, TPO, TPPP2, TPSG1, TRH, TRIM10, TRIM15, TRIM2, TRIM29, TRIM3, TRIM36, TRIM43, TRIM71, TRIML2, TRPM6, TRPM8, TRPV3, TRPV4, TSLP, TSPAN1, TSPAN8, TTC22, TTC36, TTC6, TTLL2, TTLL6, TTYH1, TUBA3C, TUBA3D, TUBA3E, TUBB2B, TUBB4A, TUNAR, UBASH3B, UBD, UBE2U, UCHL1, UCMA, UGT2B10, UGT2B11, UGT2B15, UGT2B17, UGT2B28, UGT2B4, UGT3A2, UGT8, UMOD, UNC5A, UNC5D, UNC80, UNC93A, UPK1A, UPK1B, USP44, VANGL2, VAX1, VGLL1, VRTN, VSNL1, VSTM2A, VSTM2B, VSTM5, VWC2, VXN, WFDC6, WIF1, WIPF3, WNK3, WNK4, WNT10A, WNT11, WNT3A, WNT6, XAGE2, XAGE3, XKR4, ZBTB16, ZBTB8B, ZDHHC19, ZFP42, ZG16, ZIC1, ZIC4, ZMAT4, ZMYND10, ZNF157, ZNF280A, ZNF280B, ZNF385B, ZNF454, ZNF462, ZNF486, ZNF488, ZNF521, ZNF552, ZNF560, ZNF652, ZNF689, ZNF804B, ZNF883, ZP2, ZP4
Column: sj-csv-1-tct-10.1177_15330338211019506.csv--symbol
Caption: Supplemental Material, sj-csv-1-tct-10.1177_15330338211019506 - Investigation of Candidate Genes and Pathways in Basal/TNBC Patients by Integrated Analysis  Click here for additional data file

Genes (1921): A2ML1, AADAT, AARD, ABAT, ABCA10, ABCA13, ABCA8, ABCA9, ABCB5, ABCC11, ABCC12, ABCC6, ABCC8, ABLIM3, ABRACL, ABTB2, ACACB, ACADSB, ACAN, ACBD7, ACE2, ACKR1, ACMSD, ACOD1, ACOX2, ACP7, ACRV1, ACSL6, ACSM1, ACTA1, ACTL8, ACTN2, ACTR3B, ADAM29, ADAM33, ADAMDEC1, ADAMTS15, ADAMTS8, ADAMTSL5, ADCY1, ADCY5, ADD2, ADGRD2, ADGRF4, ADGRG2, ADGRV1, ADH1B, ADH4, ADH7, ADIPOQ, AFF3, AFP, AGR2, AGR3, AGTR1, AGTR2, AGXT, AICDA, AIF1L, AIM2, AIPL1, AK5, AKR1B10, AKR1E2, AKR7A3, ALB, ALDH1A2, ALKAL1, ALKAL2, ALOX15B, ALPP, ALX1, ALX3, AMBP, AMER1, AMER2, AMIGO2, AMN, AMTN, ANGPT4, ANGPTL1, ANGPTL8, ANKLE1, ANKRD1, ANKRD18B, ANKRD24, ANKRD30A, ANKRD30B, ANKRD34B, ANKRD34C, ANKRD45, ANKS6, ANLN, ANP32E, ANTXRL, ANXA8, ANXA8L1, ANXA9, APBA2, APOA2, APOB, APOBEC3A, APOBEC3B, APOBEC4, APOF, AQP5, AQP6, AQP7, AQP9, AR, AREG, ARHGAP11A, ARHGAP36, ARHGAP40, ARHGEF38, ARHGEF39, ARL14, ARL9, ARSF, ARSG, ART3, ASCL1, ASCL4, ASF1B, ASIC2, ASPM, ASTN2, ASZ1, ATAD2, ATOH7, ATOH8, ATP10B, ATP12A, ATP1A2, ATP1A4, ATP2B2, ATP2B3, ATP4B, ATP6V0A4, ATP6V1C2, ATP7B, AUNIP, AURKA, AURKB, AVPR2, AWAT2, AZU1, B3GNT3, B3GNT5, B3GNT7, B4GALNT1, BAIAP2L2, BAIAP3, BARHL2, BARX1, BATF2, BCAM, BCAS1, BCL11A, BCL2A1, BCL2L14, BEND4, BEX1, BIRC5, BLM, BMAL2, BMERB1, BMP4, BMPR1B, BMX, BNC1, BOLL, BPI, BPIFA1, BPIFB2, BPIFB3, BPIFB6, BPIFC, BRDT, BTG2, BTNL9, BUB1, BUB1B, C11orf86, C12orf56, C14orf180, C16orf89, C1QL2, C1QL4, C1QTNF4, C1QTNF7, C1orf105, C1orf167, C1orf94, C2CD4B, C2CD4D, C4A, C4B, C4orf51, C5AR2, C5orf46, C6orf15, C7, C7orf33, C9orf152, CA12, CA4, CA6, CA9, CABP4, CABP7, CACNA1B, CACNA1D, CACNA1F, CACNA1G, CACNA1H, CACNA2D2, CACNG1, CACNG5, CACNG6, CAGE1, CALB2, CALCA, CALCB, CALCR, CALML5, CALY, CAMKV, CAPN11, CAPN13, CAPN6, CAPN8, CAPN9, CAPNS2, CAPSL, CARD18, CARTPT, CASP14, CASP5, CASQ1, CASQ2, CATIP, CATSPERQ, CAVIN2, CAVIN4, CBLN2, CBLN4, CBS, CBX2, CCDC150, CCDC158, CCDC170, CCDC178, CCDC187, CCDC196, CCDC74A, CCDC74B, CCDC83, CCK, CCKAR, CCKBR, CCL13, CCL14, CCL18, CCL20, CCL25, CCL7, CCL8, CCNA1, CCNA2, CCNB1, CCNB2, CCNE1, CCNE2, CCNO, CD1A, CD300LG, CD36, CD38, CD70, CDC20, CDC20B, CDC25A, CDC25B, CDC45, CDC6, CDC7, CDCA2, CDCA3, CDCA5, CDCA7, CDCA8, CDH16, CDH19, CDH2, CDHR4, CDK1, CDK5R2, CDK6, CDKN2A, CDKN3, CDT1, CDX2, CEACAM19, CEACAM5, CELF4, CENPA, CENPE, CENPF, CENPI, CENPN, CENPW, CEP55, CERS3, CES1, CES5A, CFAP43, CFAP46, CFAP47, CFAP57, CFAP61, CFAP69, CFAP77, CFAP90, CFAP99, CFD, CFHR4, CGAS, CHAC2, CHAD, CHAT, CHEK1, CHI3L1, CHI3L2, CHIA, CHODL, CHRD, CHRDL2, CHRM3, CHRNA2, CHRNA5, CHRNB4, CHRND, CHST4, CHST6, CIB3, CIB4, CIDEA, CIDEC, CILP, CIMIP1, CIMIP2C, CIP2A, CITED1, CKAP2L, CKM, CKS1B, CKS2, CLCN4, CLDN1, CLDN10, CLDN11, CLDN16, CLDN19, CLDN25, CLDN5, CLDN6, CLDN9, CLEC2L, CLEC3A, CLEC4D, CLEC6A, CLEC7A, CLGN, CLIC6, CLSPN, CLSTN2, CMA1, CMYA5, CNGB1, CNIH2, CNN1, CNTD1, CNTN5, CNTNAP4, COCH, COL11A2, COL14A1, COL17A1, COL19A1, COL22A1, COL26A1, COL2A1, COL4A6, COL6A5, COL9A1, COL9A3, CORO6, COX6B2, COX7A1, COX7B2, CP, CPA1, CPA2, CPA3, CPA4, CPA6, CPB1, CPLX1, CR1L, CR2, CRABP1, CRCT1, CRHR1, CRISP2, CRISP3, CRLF1, CRYAB, CRYBA2, CSAD, CSAG1, CSAG2, CSAG3, CSF2, CSF3, CSMD2, CSN1S1, CSN2, CSN3, CST2, CST4, CST5, CST9, CST9L, CT45A10, CT83, CTAG2, CTCFL, CTPS1, CTSG, CTSV, CTTNBP2, CWH43, CXCL1, CXCL10, CXCL11, CXCL17, CXCL5, CXCL8, CXCL9, CYBRD1, CYP17A1, CYP1A1, CYP21A2, CYP24A1, CYP26A1, CYP27C1, CYP2A6, CYP2A7, CYP2C18, CYP2F1, CYP2W1, CYP4A11, CYP4A22, CYP4B1, CYP4F11, CYP4F12, CYP4F2, CYP4F22, CYP4F8, CYP4X1, CYP4Z1, DACH1, DAPK1, DAZL, DBX2, DCAF12L1, DCAF4L2, DCDC1, DCDC2, DCHS2, DCT, DCX, DDC, DDIAS, DDN, DEFB132, DEGS2, DEK, DEPDC1, DEPDC1B, DEUP1, DHRS2, DIAPH3, DKK1, DLGAP5, DLL3, DLX2, DLX5, DLX6, DMRT1, DMRTA2, DNA2, DNAAF1, DNAAF3, DNAH11, DNAH5, DNAH7, DNAH9, DNAI7, DNAJC12, DNALI1, DNER, DNMT3B, DOCK3, DOK7, DPP10, DPYSL5, DQX1, DRC3, DRGX, DSC2, DSC3, DSCC1, DSG1, DSG3, DUSP1, DUSP4, DUSP9, DYNLRB2, E2F1, E2F2, E2F3, E2F7, E2F8, EBF4, ECE2, ECEL1, EDARADD, EDDM13, EDDM3B, EDN3, EFCAB12, EFCAB6, EFCC1, EFNA2, EGR1, EGR3, EIF4E1B, ELANE, ELAVL2, ELAVL3, ELF5, ELOA2, ELOVL2, ELOVL4, EMX1, EN1, EN2, EPHA7, EPHB3, EPHX3, EPS8L3, ERBB4, ERCC6L, ERFE, ERICH3, ERICH5, ERN2, ERVV-1, ERVV-2, ESPL1, ESR1, ESX1, ESYT3, ETV3L, ETV7, EVA1B, EVL, EXO1, EXTL1, EZH2, EZHIP, F2RL2, F7, FABP12, FABP5, FABP6, FABP7, FADS2, FADS6, FAM110D, FAM111B, FAM131C, FAM163A, FAM163B, FAM171A1, FAM171A2, FAM221B, FAM241A, FAM3D, FAM47E, FAM81B, FAM9C, FANCA, FANCB, FANCD2OS, FAXDC2, FBN2, FBN3, FBP1, FBXL13, FBXW10, FCAMR, FCN2, FCRL4, FDCSP, FER1L5, FERMT1, FETUB, FEZF1, FGD3, FGF10, FGF14, FGF16, FGF20, FGF21, FGFBP1, FGFBP2, FHL5, FIGN, FMO5, FNDC7, FOLH1, FOLR1, FOLR3, FOS, FOSB, FOXA1, FOXA2, FOXC1, FOXD1, FOXE3, FOXG1, FOXI3, FOXL1, FOXM1, FOXQ1, FPR2, FREM1, FRMD3, FRMPD2, FSCN1, FSD1, FSIP1, FSTL5, FTCD, FTHL17, FTMT, FXYD4, FYB2, FZD9, GABBR2, GABRA1, GABRA2, GABRA3, GABRA4, GABRA5, GABRE, GABRG2, GABRG3, GABRP, GABRQ, GADD45G, GAL, GALNT13, GALNT16, GALNT6, GAMT, GAS2L3, GASK1B, GAST, GATA1, GATA3, GBP1, GBP5, GBP6, GBX2, GC, GCNT3, GCSAML, GDA, GDF15, GDF5, GDF9, GDPD2, GFRA1, GFRA3, GFY, GGH, GHRH, GHRHR, GINS1, GINS4, GIPR, GJB3, GJB4, GJB5, GJB6, GJB7, GJD2, GLDC, GLIPR1L2, GLRA2, GLRA3, GLYAT, GNA14, GNG4, GNMT, GP2, GPC2, GPD1, GPIHBP1, GPR12, GPR139, GPR156, GPR158, GPR15LG, GPR19, GPR55, GPR63, GPR84, GPR88, GPRIN2, GPSM2, GPT2, GREB1, GREM2, GRIA1, GRIA4, GRIK1, GRIK3, GRIK5, GRP, GSDMC, GSTA1, GSTA2, GSTA5, GSTM1, GSTM3, GSTM5, GTSE1, GTSF1, GUCA1A, GUCY2D, GZMB, H1-1, H1-5, H2AC12, H2AC14, H2BC11, H2BC3, H3C11, H3C14, H3C2, H3C3, H3C7, H3C8, HACD1, HAND1, HAO1, HAPLN1, HAPLN3, HASPIN, HBQ1, HCAR1, HCRTR2, HDC, HELT, HEPACAM, HEPACAM2, HEPHL1, HGD, HHATL, HJURP, HKDC1, HLA-DOB, HLF, HMGA1, HMGA2, HMGB3, HMGCS2, HMMR, HMSD, HOGA1, HORMAD1, HOXA11, HOXB1, HOXB2, HOXB9, HOXD13, HPDL, HPSE2, HPX, HRC, HRCT1, HRG, HRH3, HRK, HS3ST6, HSD17B13, HSD3B1, HSPB3, HSPB6, HSPB7, HTN1, HTR2C, HTR3A, HTR6, IAPP, IBSP, IDO1, IFITM5, IFNB1, IFNG, IFNL1, IFNL2, IFNL3, IGDCC3, IGF2BP1, IGF2BP2, IGF2BP3, IGFALS, IGFBP1, IGFBPL1, IGFN1, IGLL5, IGLON5, IGSF1, IGSF23, IGSF9B, IL12RB2, IL17C, IL1A, IL1R2, IL1RAPL2, IL20, IL20RA, IL20RB, IL21, IL22RA2, IL2RA, IL31RA, IL33R, IL36G, IL36RN, IL6ST, IMPA2, INA, INAVA, INMT, INPP4B, INPP5J, INSL4, INSL6, INSYN1, INSYN2A, INSYN2B, IQCM, IQCN, IQGAP3, IQUB, IRS1, IRX6, ISL2, ITIH2, ITIH3, ITLN2, ITPR1, IVL, IZUMO2, KANK4, KASH5, KBTBD12, KCNB2, KCNC2, KCND3, KCNE1, KCNE4, KCNE5, KCNF1, KCNG1, KCNH1, KCNH5, KCNIP2, KCNJ10, KCNJ11, KCNJ18, KCNJ3, KCNJ4, KCNJ6, KCNJ9, KCNK12, KCNK15, KCNK5, KCNK9, KCNN4, KCNQ4, KCNS1, KCNU1, KCNV1, KERA, KHDC1L, KIAA0319, KIAA1549L, KIF11, KIF12, KIF13B, KIF14, KIF15, KIF18A, KIF18B, KIF1A, KIF20A, KIF23, KIF2C, KIF4A, KIF5C, KIFC1, KIR2DL4, KIRREL2, KIRREL3, KISS1R, KLF14, KLHDC7A, KLHDC7B, KLHL34, KLK10, KLK14, KLK2, KLK3, KLK4, KLK5, KLK6, KLK7, KLK8, KLRG2, KNDC1, KNL1, KPNA2, KPRP, KRT1, KRT13, KRT16, KRT222, KRT23, KRT24, KRT3, KRT32, KRT33B, KRT34, KRT37, KRT38, KRT4, KRT6A, KRT6B, KRT6C, KRT72, KRT75, KRT77, KRT78, KRT79, KRT81, KRT83, KRT84, KRT85, KRT86, KRT9, KRTAP17-1, KRTAP4-1, KRTDAP, L1CAM, L3MBTL4, LACRT, LAD1, LAG3, LAMA2, LAMP3, LAMP5, LBP, LCE3A, LCE3D, LCN10, LCN12, LCN2, LCN6, LCT, LCTL, LDHB, LDLRAD1, LEMD1, LEP, LGALS9C, LGI1, LGR5, LGSN, LHFPL7, LHX2, LHX3, LHX5, LHX8, LHX9, LIN28B, LIN7A, LIPE, LIX1, LMAN1L, LMNTD2, LMO1, LMO4, LMOD1, LMX1B, LOC102723475, LONRF2, LOXL4, LPO, LRFN5, LRG1, LRP1B, LRP8, LRRC14B, LRRC17, LRRC26, LRRC31, LRRC3B, LRRC46, LRRC4B, LRRN4, LRRN4CL, LRTM3, LUZP2, LY6D, LY6K, LYPD1, LYPD2, LYPD5, LYPD6, LYZ, MAB21L1, MAD2L1, MAEL, MAFA, MAG, MAGEA10, MAGEA11, MAGEA12, MAGEA3, MAGEA4, MAGEA6, MAGEA9B, MAGEB1, MAGEB17, MAGEB2, MAGEB4, MAGEC2, MALRD1, MAOA, MAP2, MAP3K21, MAP7D2, MAPK4, MAPT, MARCHF10, MARCHF11, MARCO, MAS1L, MAST1, MATN4, MCCD1, MCEMP1, MCM10, MCM2, MCM4, MDFI, MDGA2, MEIG1, MELK, MELTF, MEX3A, MFAP4, MGAM, MGAM2, MIA, MINDY4B, MKI67, MKRN3, MLC1, MLIP, MLPH, MMP1, MMP12, MMP20, MMP23B, MMP7, MMRN1, MND1, MOG, MOGAT1, MORC1, MPPED1, MPZ, MRAP, MS4A2, MS4A7, MS4A8, MSLN, MSMB, MSX2, MT1A, MT1H, MT3, MTBP, MTFR2, MTHFD1L, MTTP, MUC13, MUC16, MUC22, MUC6, MUCL1, MYBL1, MYBL2, MYH11, MYH15, MYH7, MYL7, MYO10, MYO3A, MYO3B, MYOC, MYOCD, MYOG, MYRIP, NAA11, NANOGNB, NAT1, NAT16, NAV3, NBPF4, NCAM2, NCAN, NCAPD2, NCAPG, NCAPH, NCCRP1, NCMAP, NCR2, NDC80, NDRG1, NDST4, NEIL3, NEK10, NEK2, NEK5, NELL1, NETO1, NFE2L3, NGB, NGFR, NHLH2, NHLRC4, NIPAL4, NKAIN1, NKX1-2, NKX2-3, NKX2-5, NLRP10, NLRP13, NLRP5, NLRP7, NLRP8, NME5, NMU, NNAT, NOL4, NOSTRIN, NOTUM, NOVA1, NPAS1, NPC1L1, NPFFR1, NPHS1, NPR3, NPSR1, NPY1R, NPY2R, NPY4R, NR2E1, NR2E3, NR2F1, NRTN, NT5DC4, NTN4, NTS, NTSR1, NTSR2, NUF2, NUSAP1, NUTM1, NWD1, NXNL2, NXPH1, NXPH3, NXPH4, OCA2, ODAM, OGDHL, OGN, OIP5, OLAH, OLFM4, OLIG1, OLIG2, ONECUT2, OOEP, OPRK1, OPRPN, OR10Q1, OR1F1, OR2L13, OR56A3, OR5AU1, ORC1, ORC6, ORM1, ORM2, OTOG, OTOP1, OTP, OTX1, OTX2, OVCH2, OVOL3, OXGR1, OXTR, PADI1, PADI2, PAEP, PAGE1, PAGE2, PAGE2B, PAGE5, PAK5, PALM, PALM2AKAP2, PAMR1, PANX2, PANX3, PAX1, PAX2, PAX6, PBK, PCARE, PCDH10, PCDH11X, PCDH8, PCK1, PCP2, PCP4, PCP4L1, PCSK1N, PCSK4, PCSK9, PDCL2, PDE11A, PDE2A, PDIA2, PDK4, PDSS1, PDX1, PDYN, PDZK1, PDZRN4, PEBP4, PENK, PER1, PFKFB1, PFKP, PGBD5, PGC, PGLYRP2, PGLYRP3, PGLYRP4, PGM5, PGPEP1L, PGR, PHF21B, PHF24, PHGDH, PHGR1, PHYHD1, PHYHIP, PI3, PIERCE1, PIEZO2, PIF1, PIMREG, PIP, PIWIL3, PKP1, PLA2G10, PLA2G2C, PLA2G3, PLA2G4A, PLA2G4E, PLAAT1, PLAC9, PLAT, PLCH1, PLEKHB1, PLEKHD1, PLET1, PLIN1, PLIN4, PLIN5, PLK1, PLK4, PLK5, PLPPR3, PLSCR2, PNLDC1, PNMA3, PNMA5, PNMA6A, PNMA6E, PNMA8C, PNMT, PNPLA1, PODN, POLQ, POLR2F, POLR3G, POM121L2, POMC, POPDC3, POTEC, POTEI, POU3F2, POU3F4, POU4F1, POU5F1, POU6F2, PPARGC1A, PPDPFL, PPM1E, PPP1R14C, PPP1R3C, PRAME, PRB1, PRB2, PRB4, PRC1, PRDM13, PRKAG3, PRKX, PRLHR, PRODH, PROKR2, PROM1, PRR11, PRR15, PRR18, PRR27, PRSS12, PRSS27, PRSS3, PRSS33, PRSS41, PRSS56, PRTFDC1, PRTN3, PSAPL1, PSAT1, PSMA8, PSORS1C2, PTCHD1, PTGER3, PTH2R, PTHLH, PTN, PTPN5, PTPRN2, PTPRT, PTTG1, PTX3, PVALB, PWWP3B, PYDC1, PYY, QPCT, QRFPR, RAB17, RAB44, RAB6C, RAD51, RAD51AP1, RAD54L, RAET1L, RAI2, RANBP3L, RAPGEF3, RAPSN, RARRES1, RASAL1, RASD2, RASGEF1C, RASGRF1, RASL10B, RAX, RBM20, RBM46, RBPJL, RCOR2, RCVRN, RD3, RDH10, REEP1, REEP6, REG1A, RET, RFC4, RFX4, RFX6, RGL3, RGR, RGS11, RGS20, RGS22, RGS7, RGS9BP, RGSL1, RHBDL2, RHCG, RHEX, RHOB, RIMS4, RIPPLY2, RLBP1, RLN3, RNASE10, RND1, RNF182, RNF183, RNF222, RNFT2, ROPN1, ROPN1B, ROPN1L, ROS1, RP1, RPH3AL, RPRM, RPRML, RPTN, RRM2, RSPH1, RSPO2, RSPO4, RTKN2, RTN4RL1, RTP3, RUFY4, RUMY1, RUMY2, RUMY3, RUMY4, RXFP1, RYR1, S100A1, S100A2, S100A7, S100A7A, S100A8, S100A9, S100B, S100G, SACK1A, SACK1B, SACK1C, SACK1D, SAG, SAMD11, SBK2, SBSN, SCEL, SCG3, SCGB1D2, SCGB2A1, SCGB2A2, SCGB3A2, SCML2, SCN1A, SCN2B, SCN4A, SCN4B, SCN7A, SCNN1A, SCRG1, SCRT2, SCUBE1, SCUBE2, SCUBE3, SEC14L2, SEC14L4, SEL1L2, SEMA3B, SEMA3C, SEMA3G, SEMA6D, SEPTIN12, SEPTIN3, SERHL2, SERPINA11, SERPINA4, SERPINA5, SERPINA6, SERPINB10, SERPINB11, SERPINB12, SERPINB13, SERPINB2, SERPINB3, SERPINB4, SERPINB5, SERPINB7, SEZ6L, SFT2D2, SGO1, SH2D5, SH3GL2, SH3GL3, SHC2, SHC4, SHCBP1, SHCBP1L, SHISA2, SHROOM1, SIDT1, SIGLEC12, SIGLEC15, SIM1, SIM2, SIX3, SKA1, SKA3, SKP2, SLC10A4, SLC12A1, SLC14A2, SLC15A1, SLC16A10, SLC16A12, SLC16A6, SLC17A6, SLC18A2, SLC18A3, SLC1A1, SLC1A6, SLC1A7, SLC22A10, SLC22A11, SLC22A12, SLC22A16, SLC22A31, SLC25A48, SLC26A3, SLC26A7, SLC26A9, SLC27A2, SLC28A1, SLC2A14, SLC2A6, SLC30A10, SLC30A8, SLC34A2, SLC38A11, SLC38A3, SLC39A12, SLC39A6, SLC40A1, SLC44A4, SLC49A3, SLC4A8, SLC5A12, SLC5A7, SLC60A1, SLC6A11, SLC6A14, SLC6A15, SLC6A17, SLC6A2, SLC6A4, SLC7A13, SLC7A2, SLC7A3, SLC7A5, SLC7A8, SLC9A4, SLCO1A2, SLCO1B3, SLCO4C1, SLCO5A1, SLCO6A1, SLITRK6, SLPI, SLURP1, SMC1B, SMIM31, SMOC1, SMPX, SMR3A, SMR3B, SMTNL2, SNAP91, SNORC, SNTN, SNX22, SOCS2, SOHLH1, SORCS1, SOST, SOWAHA, SOX11, SOX14, SOX17, SOX21, SOX6, SOX8, SP7, SP8, SPAAR, SPAG5, SPAG6, SPARCL1, SPATA16, SPATA3, SPATA4, SPATA6L, SPC24, SPDEF, SPDYC, SPEF1, SPIB, SPIC, SPINK4, SPINK5, SPINK6, SPMIP2, SPMIP5, SPRR1A, SPRR1B, SPRR2A, SPRR2D, SPRR2E, SPRR2F, SPRR2G, SPRR3, SPRY1, SPSB4, SRARP, SRPK1, SRSF12, SSTR1, SSTR5, SSX1, ST8SIA1, ST8SIA6, STAC, STC2, STEAP1B, STEAP2, STIL, STK32B, STK33, STMN1, STMND1, STPG4, STRA8, STXBP5L, SULT1C3, SULT1E1, SUN3, SUSD3, SUV39H2, SVEP1, SYBU, SYNPO2L, SYT1, SYT17, SYT9, SYTL2, SYTL5, TAC1, TAF7L, TAFA3, TAFA4, TAGLN3, TAP1, TAP2, TAT, TBC1D9, TBR1, TBX3, TBX4, TBXT, TCEAL1, TCEAL5, TCEAL7, TCERG1L, TCF19, TCHHL1, TCIM, TCP11, TDO2, TDRD1, TDRD12, TENM2, TENT5D, TERB2, TERT, TESC, TET1, TEX15, TFAP2B, TFAP2D, TFF1, TFF2, TFF3, TFPI2, TGFA, TGFB3, TGM3, TGM5, THBS4, THPO, THSD4, THSD7B, TICRR, TIMP4, TINCR, TK1, TLX1, TLX3, TM4SF4, TMC1, TMC3, TMC5, TMCC2, TMEFF1, TMEM132C, TMEM132E, TMEM150C, TMEM151A, TMEM158, TMEM171, TMEM178A, TMEM178B, TMEM179, TMEM213, TMEM215, TMEM225B, TMEM232, TMEM26, TMEM38A, TMEM45A, TMEM45B, TMEM52, TMEM63C, TMEM72, TMEM74, TMEM82, TMPRSS11D, TMPRSS12, TMPRSS15, TMPRSS5, TMPRSS6, TMSB15A, TMSB15B, TMT1B, TNF, TNFSF13B, TNIP3, TNN, TNXB, TOP2A, TP53AIP1, TP63, TPH1, TPO, TPRG1, TPSAB1, TPSB2, TPSG1, TPX2, TRABD2B, TRARG1, TRH, TRIM10, TRIM15, TRIM43, TRIM55, TRIM63, TRIM67, TRIM71, TRIM72, TRIML2, TRIP13, TRMT9B, TROAP, TRPM8, TRPV3, TSHZ2, TSPAN1, TTC23L, TTC34, TTC36, TTC6, TTK, TTLL2, TTLL4, TTLL9, TTYH1, TUBA3D, TUBA3E, TUBB3, TUBB4A, TYMS, TYRP1, UBASH3B, UBD, UBE2C, UBE2S, UBE2T, UBE2U, UBXN10, UCHL1, UCMA, UCP1, UGT1A6, UGT1A7, UGT2B11, UGT2B15, UGT2B4, UGT2B7, UGT8, ULBP1, ULBP2, ULBP3, UMOD, UMODL1, UNC5A, UNC5D, UNC80, UNC93A, UPK1B, UPK2, UROC1, USH1G, VASH2, VAX1, VCX3A, VEGFD, VGF, VGLL1, VIPR1, VIPR2, VNN1, VRTN, VSIG2, VSTM5, VWA5B1, VXN, WARS1, WDR87, WFDC12, WFDC5, WFDC6, WNK4, WNT6, WNT9B, XAGE2, XAGE3, XK, XKR3, XKR9, XRCC2, ZAR1L, ZBED2, ZBTB16, ZBTB8B, ZFP42, ZFP57, ZIC1, ZIC4, ZIC5, ZMYND10, ZNF280A, ZNF280B, ZNF385B, ZNF488, ZNF492, ZNF552, ZNF560, ZNF695, ZNF703, ZNF716, ZNF724, ZNF804B, ZNF883, ZP4, ZPLD1
Column: sj-csv-5-tct-10.1177_15330338211019506.csv--symbol
Caption: Supplemental Material, sj-csv-5-tct-10.1177_15330338211019506 - Investigation of Candidate Genes and Pathways in Basal/TNBC Patients by Integrated Analysis  Click here for additional data file

Paper: PMC8246569 (part 2 of 2)
